Gene lists read by software from the paper's tables and supplementary files (Rummagene). Names were converted to human gene symbols, whatever the organism studied; row order is not kept.

Genes (7): LRRK2, PINK1, UCHL1, SNCA, PARK7, GBA1, PRKN
Column: tacg-4-081.nxml--Name
Caption: includes both dominant and recessive forms (the so-called PARK variants) which are summarized in **Table 3**  Summary of monogenic forms of Parkinson’s disease (PD)PARK1PARK2PARK4PARK5PARK6PARK7PARK8GBA

Paper: PMC3681180
